Gene lists read by software from the paper's tables and supplementary files (Rummagene). Names were converted to human gene symbols, whatever the organism studied; row order is not kept.

Genes (6): MID1, BCR, TEAD1, NUMBL, STS, RTEL1
Column: dez125.nxml--Unnamed_6
Caption: equivalents (DIE), respectively (Shankar et al., 2008) (Supplementary Materials and Methods) are listed in **Table I**  Main clinical characteristics of the study population and type of assays performed for each patientESALLAMLNBLNHLRMSPNETWTAAHLOSSCIDCML

Paper: PMC6736429
